Paper: PMC10026768
Gene lists read by software from the paper's tables and supplementary files (Rummagene). Names were converted to human gene symbols, whatever the organism studied; row order is not kept.

Column: ZMEO_28_2176734.nxml--Scales
Caption: 2 = Usually Not True, 1 = Almost Never True. The reliability analysis in **Table 2**  Reliability and validity analysisInformation LiteracyIL1IL2IL3IL4IL5IL6IL7IL8IL9IL10IL11IL12IL13IL14IL15IL16IL17IL18IL19IL20IL21IL22IL23Lifelong LearningLL1LL2LL3LL4LL5Creative SkillsCS1CS2CS3CS4CS5CS6CS7CS8
Genes (23): IL6, IL2, IL10, IL5, IL16, IL21, IL19, IL4, IL3, IL13, IL11, IL15, CLSTN2, IL18, IL17A, IL1A, IL9, IL7, IL22, MYOZ3, CXCL8, TXLNA, IL20
